Source: Rummagene, which extracts columns of genes from supplementary tables. Genes are given as human symbols even where the study used another organism, and not in the table's order.

Genes (145): FADS2, PDK4, ALOX12, MECR, PLA2G4F, LPGAT1, PRKAG1, QKI, GPX4, ASAH2B, ASAH2, HACD1, ALOX15, ACLY, TBXAS1, OLAH, PRKAA2, PLA2G1B, LIAS, APOC1, APOA5, PTGS2, ACSS1, MCAT, ADIPOQ, FADS6, ELOVL5, ACOT12, ACOT11, APOC2, LTC4S, THNSL2, INSIG2, ACSM2B, HACD4, PRKAB2, ACACB, EPHX2, SIRT1, PTGES, CYP3A4, NR1H2, ACSM3, OXSM, ABHD3, RGN, APOC3, TECRL, TECR, MIF, MLXIPL, FABP5, ACSM2A, ELOVL3, FADS1, ACSF3, ELOVL4, ACSL3, ACSM6, CYP1A1, NR1H3, PRKAG2, DECR2, ACSM1, LTA4H, CBR1, SCD, ADIPOR2, AVPR1A, ELOVL2, PRKAG3, PNPLA8, ACADVL, CEACAM1, PRKAA1, SCAP, AVP, SLC45A3, ABCD3, PTGES3, AKR1C3, CYP2D6, BRCA1, CD74, MID1IP1, ERLIN1, XBP1, ANXA1, PRKAB1, HPGD, NDUFAB1, PIBF1, ACSM4, PECR, PTGDS, ACACA, ALOX15B, HSD17B12, PLP1, HPGDS, TRIB3, MGST1, SCD5, EDN2, HACD2, FADS3, EDN1, HACD3, ABHD1, ERLIN2, MGLL, CYP2C9, ELOVL6, CBR4, FASN, ACADL, WDTC1, PRXL2B, CYP2E1, DEGS1, HSD17B8, PTGIS, PTGES2, GSTM4, CYP2C8, EIF6, ACSS2, MYO5A, APOA4, ACSM5, ADIPOR1, LIPC, CYP1A2, ELOVL1, ACOT7, ABHD2, FA2H, ALOXE3, ALOX12B, ALOX5, PTGS1, MLYCD, LPL, INSIG1, ELOVL7
Column: Table_1.XLSX-GO_lipid_genes-fatty_acid_biosynthesis_GO_0006633
Caption: obtained from GO1. LMGs in the following GO terms were analyzed in this study (**Supplementary Table S1**)  Detailed information about LMGs analyzed in this study  Click here for additional data file

Genes (71): LONP2, ETFB, GCDH, SLC27A2, CROT, HADHB, BDH2, ABCD1, SCP2, ACADVL, ECHS1, ACOT8, LEP, AUH, PPARD, ACADM, ACADS, ACAA2, HSD17B4, ECH1, CPT1A, CRAT, HIBCH, MCAT, ETFDH, ECHDC1, ADIPOQ, ACAT1, ACAD10, ABCD2, ACOX3, ACAD11, DECR1, ACADL, TYSND1, MECR, PEX2, ECHDC2, ACOXL, HADH, IRS2, ACAT2, MTOR, PLIN5, ETFA, IVD, CPT2, CPT1B, CNR1, ETFBKMT, ACAA1, PPARA, ACOX2, ABCD3, ECI2, EHHADH, AKT2, PEX7, ACOX1, HADHA, IRS1, AMACR, ECI1, SLC25A17, FABP1, SESN2, CPT1C, ACACB, DECR2, AKT1, TWIST1
Column: Table_1.XLSX-GO_lipid_genes-fatty_acid_beta_oxidation_GO_0006635
Caption: obtained from GO1. LMGs in the following GO terms were analyzed in this study (**Supplementary Table S1**)  Detailed information about LMGs analyzed in this study  Click here for additional data file

Genes (706): PDK4, FABP5, B4GALT3, TAMM41, FSHB, MYO5A, ALPI, SERINC5, CYP2R1, ELOVL6, FGFR4, CCDC3, FITM2, SERINC4, P2RX7, ABHD3, PLAAT3, CERS5, ACSS1, SIK1, GPD1, ACACA, STARD7, CPNE6, PLA2G4D, PIGW, CLN8, HTR2A, BMP5, PIGQ, NSMAF, PTGS1, DKK3, SP1, PTGDS, CYP3A4, MLXIPL, MID1IP1, MTMR14, FAR1, PIGG, DDX20, GPAM, SGPL1, PIBF1, CREB1, PIGH, ACOT8, PBX1, FAXDC2, SDR42E1, LIPC, PIK3CD, DHRS7B, ACOT11, LEP, SDR42E2, TECRL, LPCAT4, DHRS11, HSD3B7, PLSCR1, AGPS, PPARGC1A, SOCS2, CWH43, RDH8, DPAGT1, ALDH3B2, GAB1, ST8SIA2, PLEKHA3, INPP5K, APOC3, ACSS2, ABCD3, FGFR2, DEGS2, LDLR, PLA2G4F, SGPP2, CERS2, ALDH1A2, ACOX2, ALOX12B, TPTE2, SH3YL1, ATP1A1, PRKAB1, PGAP2, VAPA, ETNK2, PIGL, PIK3R4, TECR, ARF3, REST, HSD17B13, MTMR12, IDI2, SCD, LPIN1, PLA2G4A, TSPOAP1, MTMR2, GFI1, ALDH3B1, CYP2D6, ALDH1A3, INPP5F, PIGP, SOD1, MTMR3, HSD17B6, CHKA, PRKAB2, CYB5R3, AGAP2, RAB14, PIGY, ALOX15, HSD17B8, FGFR3, INPP4A, PTPN11, DHRS9, CHPT1, NR1H3, DECR2, CYP2E1, SMPD1, ELOVL3, ACADVL, ACBD3, PLA2G12A, HACD3, G6PD, HSD17B11, PIK3R5, ELOVL4, SCAP, MBTPS2, PEMT, ACADL, FDFT1, ARV1, TRERF1, APOE, AGPAT2, CCN1, STARD3NL, MPPE1, EPHX2, SELENOI, FBXW7, APOC1, SERAC1, CERS1, ETNK1, FGF18, MTMR6, SIRT4, AKR1D1, MED1, GPAT3, FADS1, LTC4S, ABHD5, EDN1, PLA2G2F, PLA2G2A, PRKD2, PTPN13, PEX7, TNFRSF1A, NR0B1, ADIPOR2, CDIPT, SYNJ1, DGAT1, HMGCR, CYP7B1, PIGA, INSIG1, HSD17B3, ADGRF5, OSBPL7, OSBPL6, EBP, ALDH8A1, HSD3B1, AKR1C3, PDGFA, DOLK, OCRL, NR1H4, PIP5K1C, LARGE1, PIP5K1A, FGF1, FGF23, PLD2, FRS2, PDSS1, CYP51A1, PLA2G10, LIAS, FITM1, ADM, MGST1, PDGFB, PHOSPHO1, KL, MCAT, NFYA, ZP3, CH25H, PRKD3, PLEKHA1, FGF7, CNEP1R1, RACK1, RPE65, SMPD4, FGF20, HEXB, TSPO, PLEKHA2, DHDDS, SORBS1, SYNJ2, ALOX15B, APOC2, PITPNM2, CD74, B3GALT2, DPM2, HDHD5, A4GALT, CYP19A1, FPR2, PI4KA, GK, PIK3CB, PDSS2, CYP7A1, SLC44A3, NR1H2, DGKE, PIGU, AVP, TLR9, PIGZ, DEGS1, SNAI2, FABP3, QKI, SPTLC2, VAPB, GBA1, AGK, PRKAG2, PIP4K2B, PCYT2, PIGV, OSBPL2, KPNB1, FGF6, FGF17, PIP4K2A, PRKAA2, PTGIS, ST6GALNAC3, APOA1, STARD10, ACACB, IFNG, ACSL1, SERINC1, TNF, ADIPOR1, SPHK1, AVPR1A, PLA2G4B, APOA2, PTGES3, INPP4B, ATM, HPGDS, ACOT12, SGPP1, PRKCD, CPNE1, ABHD2, LPCAT2, PISD, PTEN, SOCS3, PTDSS1, ST8SIA4, AGPAT4, PGS1, AGPAT1, ACSM1, CBR1, PLD6, CEPT1, PI4K2B, SERPINA12, CYP2C9, ANXA1, BMP2, SCP2D1, PIGX, PPARD, PLIN5, SPTSSA, GGPS1, HSD11B1, PIGK, CISH, FGF2, SLC27A2, SLA2, FDXR, PPM1L, MTMR4, PIK3C2B, SMPD2, CCKBR, PROX1, EGR1, HSD17B14, SLC44A5, CFTR, AKT1, IRS2, ERLIN1, ST8SIA1, PITPNM3, PLA2G2E, PIK3C3, KLB, RGN, CRPPA, RDH10, ASAH2, SGMS2, SPHK2, ST3GAL2, ORMDL2, UGCG, AKR1C4, GPER1, PLEKHA8, PIGS, LPCAT1, CNBP, NFYC, PIGC, SPTLC1, ALOXE3, COQ2, ANG, EDN2, VAC14, OSBPL3, SOCS6, SREBF1, PRPF19, LCAT, B4GALT6, RUFY1, ERG28, PLEKHA4, OSBPL1A, SCD5, CDK4, IDH1, ALOX5, CYP1A1, PRLR, CYB5R1, ST6GALNAC5, ST3GAL5, PIK3C2A, PLP1, ABHD1, ACSM4, GAL3ST2, PRKD1, RAN, PIGN, PCK1, CERS6, ST6GALNAC6, SRD5A3, B3GALT1, MECR, GBGT1, MTMR8, SAMD8, PCYT1B, PIK3CG, PTDSS2, CERS3, FASN, SNAI1, ACSL4, PCK2, ETNPPL, SQLE, CYP11B1, THNSL2, KDSR, PLCE1, SOCS7, SLC44A4, SREBF2, GAL3ST4, RAB4A, SEC14L2, PLA2G2D, MTMR7, ACSM5, PIP5K1B, HMGCS2, HACD2, PTGS2, CERS4, FA2H, OSBP, ACP6, CEACAM1, PIGO, GPAA1, ACSF3, STARD4, ACSM2A, MSMO1, IRS1, CYP27B1, MBOAT2, SOCS1, MTM1, TLCD3B, PIK3R1, HADHB, SRD5A1, ISYNA1, ERLIN2, FGF3, FADS2, ACSM3, GRB2, ACAA2, BAAT, LSS, ABHD6, CYP21A2, ELOVL2, PLPP1, ST8SIA3, INSIG2, MTMR9, LTA4H, ORMDL3, CERT1, DGKQ, APOA5, PLA2G6, IGFBP7, PMVK, AJUBA, FGF4, P2RX1, SLC45A3, HACD4, MOGAT2, SBF1, PGAP1, UGT8, CERKL, GPD1L, IMPA1, INPPL1, CYP11B2, B3GALT4, CRLS1, PLPP6, PCTP, LHB, CYP2C8, MALRD1, CYP39A1, SLC27A5, PIK3C2G, PLCG2, DGAT2, HTR2C, PRKAA1, P3R3URF-PIK3R3, LIPI, PLD1, MIF, PIGB, MFSD2A, GPAT4, DHCR7, ST8SIA6, PCYT1A, FADS3, IL1B, LPCAT3, FADS6, INPP5J, ST8SIA5, ACHE, SIRT1, PYURF, SACM1L, VDR, OXSM, CYB5R2, INS, HSD17B1, CREBL2, THRSP, DOLPP1, ELOVL7, PIKFYVE, HSD17B2, TBXAS1, PRXL2B, CYP46A1, GPAT2, CSNK1G2, FGF9, ST3GAL4, HINT2, FGF5, CYP11A1, NDUFAB1, MOGAT3, APOB, RBP1, PLPP3, EIF6, SLC27A1, SGMS1, LPGAT1, B4GALNT1, STAR, FDPS, HTR2B, CRH, SCARB1, CGA, CHAT, SPTSSB, ACER2, FGF8, DPM1, INPP5D, ACLY, HMGCS1, ACSM6, MBOAT7, BCO1, CDS2, PIK3R2, TFCP2L1, MVD, PNPLA3, AGMO, HPGD, GAL3ST3, ACOT7, ABCB11, LIPH, HSD17B7, PIK3R6, HSD17B12, SRD5A2, BMX, PLA2G5, NR1D1, LPIN3, DHH, HSD11B2, MVK, CYP8B1, ALDH3A2, CDS1, CPNE7, PI4K2A, CES1, STARD3, POR, PI4KB, ELOVL5, ACER1, NR5A1, ALOX12, ACSL3, PNPLA8, NFYB, PIGM, NFKB1, DPM3, MBOAT1, BMP6, PLA2G1B, GAL3ST1, DGKA, PIGT, AMACR, SOCS5, TM7SF2, FGFR1, SLC44A2, GSTM4, FGF10, FGF16, CPNE3, B3GNT5, LBR, SF1, RAB5A, CYP17A1, GNPAT, STK11, MGLL, HSD17B4, FGF19, ADIPOQ, NPC1L1, OLAH, GPLD1, MOGAT1, LCLAT1, ACAT2, MTOR, OSBPL9, IDI1, ACER3, PIGF, XBP1, SMPD3, CYP1A2, PRKAG3, PIP4K2C, HACD1, WNT4, PECR, LPIN2, SPTLC3, A3GALT2, AKR1B15, FDX2, ACSM2B, FGF22, PIK3CA, PIK3R3, CHKB, PTGES2, ASAH2B, ARF1, CTDNEP1, SCP2, ABCG1, BRCA1, SC5D, WDTC1, PTGES, INPP5E, NUS1, MBTPS1, MTMR1, MLYCD, PTPMT1, CYP27A1, ORMDL1, APOA4, ELOVL1, TRIB3, DKKL1, GPX4, NSDHL, AGPAT5, SCCPDH, PLPP2, AGPAT3, SLC44A1, PITPNM1, HSD3B2, CBR4, CACNA1H, FIG4, C3, PGAP3, AKR1B1, FDX1, LPL, PRKAG1, DHCR24
Column: Table_1.XLSX-GO_lipid_genes-lipid_biosynthetic_process_GO_0008610
Caption: obtained from GO1. LMGs in the following GO terms were analyzed in this study (**Supplementary Table S1**)  Detailed information about LMGs analyzed in this study  Click here for additional data file

Genes (320): CYP39A1, ECI2, LPIN3, SIRT2, SULT2A1, PLA2G3, CES5A, APOE, HSD17B11, PPT1, THRA, NEU4, CYP4F3, CYP24A1, CDK4, DDHD2, HIBCH, ACOX3, ACAA1, PLCG1, AMACR, PLCD1, PLA2G6, PLA2G4D, PAFAH1B1, ABHD5, GM2A, NAPEPLD, AKR1C3, LPIN1, NUDT19, SULT1E1, ACADS, CYP1B1, NUDT7, ACOT7, PLAAT3, CES1, SMPD4, APOA5, PRKCD, CYP4F2, PLCE1, PLCH1, YWHAH, ADTRP, SLC27A2, PLA2G5, CES3, RARRES2, PLA2G4F, CPT1C, SPP1, BSCL2, LPL, PEX2, STS, ACER1, PLA2G4B, CPT1B, CIDEA, ECHDC2, ECH1, TYSND1, PNPLA2, RAB7A, ENPP6, ASAH2B, ACOX2, FABP6, PLB1, ABCD2, SCARF1, DECR1, PLCB4, TNF, CPS1, GDPD3, PNLIPRP3, ETFBKMT, PLAAT2, LIPF, SNX17, PLD6, ABHD12, PLA2G2D, ACAA2, PLCXD2, ACBD5, ACOXL, APOA2, ETFB, BDH2, PLA2G4C, PNPLA7, PLCXD3, HADHA, PLBD1, ETFDH, CYP1A2, AADAC, CYP4A11, LEP, DECR2, LIPM, SMPD1, MCAT, PLCD4, PNLIP, DAGLB, FMC1, CYP26B1, HADH, LIPA, IDH1, ACADM, PIK3CG, LIPE, IAH1, SMPDL3B, LDAH, CNR1, PLA2G4E, PLA2G2A, PLD1, IRS1, FABP2, CES4A, OC90, CYP26C1, GBA2, RPE65, PLD2, IRS2, LIPG, CPT1A, IVD, PHYH, SPHK1, CEL, CYP19A1, ADRA2A, HCAR2, PLA2G2E, FABP5, BCO2, PLA2G15, FABP4, ACAT2, INS, SCARB1, ASPG, PLA2G12A, GPCPD1, PNPLA8, CYP26A1, HADHB, GBA1, ACOX1, PLIN1, CLPSL2, FABP7, GALC, HSD17B6, PLA2G7, LIPI, PNPLA5, ABHD1, PLBD2, ACAD10, ABHD16A, CLPSL1, HSD17B14, PECR, GDE1, PLCB2, PLCZ1, PLCG2, MGST2, FABP12, PNPLA1, PDXDC1, MCEE, SLC27A4, CYP46A1, ABCD3, GLYATL2, PPARD, AKT1, HSD17B4, PRDX6, NAGA, GLA, BCO1, LPIN2, EHHADH, FUCA1, FAAH, ABHD6, ACAT1, CYP7A1, PLAAT4, CRABP1, ACOT8, PPARA, ABHD3, LGALS12, NEU1, DAGLA, ABHD4, PEX7, FGF21, TBL1XR1, ENPP2, PEX13, INPP5F, ABCD1, CROT, PAFAH1B3, SLC25A17, CRAT, LIPH, LONP2, ECI1, PCK2, TWIST1, ECHDC1, PLA2G10, PLD4, PLA2G12B, AKR1B10, GBA3, HSD3B7, PNPLA3, MGLL, ALDH3A2, LDLR, PLCB3, ENPP7, SGPL1, PRKAA1, ECHS1, SESN2, SMPD3, APOA1, ASAH2, PDE3B, PLD3, APOA4, PAFAH1B2, PNPLA6, ANGPTL3, PLAAT1, CYP27B1, SRD5A2, HEXB, FABP1, AIG1, PRKCE, ACADVL, LIPC, AKR1D1, AUH, ACADL, PLA2G1B, CPT2, FABP3, NEU2, HACL1, MT3, PLIN5, PCK1, PLCH2, PLA1A, AKT2, FABP9, APOC3, SCP2, TRERF1, PLA2G2F, MTOR, CYP3A4, ABHD2, HINT2, ETFA, PAFAH2, PLA2G4A, LIPK, ACAD11, ACACB, CLPS, LIPN, HAO2, PLCD3, APOC2, HSD11B1, CYP4F12, APOB, FGF23, LIPJ, PNLIPRP2, NCEH1, GCDH, PNPLA4, AOAH, ACAD9, ADIPOQ, MECR, NEU3, GPLD1, DDHD1, PLCB1, ADORA1, IL1B, APOC1, HAO1, SRD5A3, PLA2G2C, CRTC3, LRCOL1
Column: Table_1.XLSX-GO_lipid_genes-lipid_catabolic_process_GO_0016042
Caption: obtained from GO1. LMGs in the following GO terms were analyzed in this study (**Supplementary Table S1**)  Detailed information about LMGs analyzed in this study  Click here for additional data file

Genes (1382): LEP, ABCD2, NFKB1, TBXAS1, ELOVL2, ADH7, GPLD1, ME1, ACOX3, PDK3, FUT6, AGPAT2, CYP46A1, ACSL6, UGT2B10, DGAT2, CYB5R3, THNSL2, DGKK, ACSBG2, PLEKHA8, RDH13, AKR1B10, GAL3ST4, DGKH, CES4A, DBI, PNLIP, CBR1, CSNK2A1, FDXR, VAV2, APOH, CHKA, ACADS, APOL1, CPNE7, CPNE6, PROCA1, PNPLA3, FGFR4, DDX20, SLC27A2, HACD4, AJUBA, MTMR14, TTC39B, SLC35C1, SCD, TBL1X, CYP4F2, SNAI1, ETFBKMT, DHRS11, PNPLA5, SERINC4, PLD4, APOC4, RGL1, GK, ACER2, PIGA, CPNE3, TMEM86B, BDH2, CERT1, SULT1E1, PNLIPRP3, HPGDS, ACSM2B, GPAM, NDUFS6, ACLY, GLYATL2, FAM135B, SCT, INSIG2, FDX1, ASAH1, RDH14, RB1, PI4K2A, MBTPS1, MTMR8, ABO, PNLIPRP1, UGT8, HDLBP, DHRS7B, ADH4, HSD17B3, LPIN3, ERG28, FABP1, PPARG, CDS2, CERKL, ABHD6, NR4A3, LSS, IP6K2, SERPINA6, CYP3A43, TMEM38B, NPAS2, ALDH8A1, EPHA8, AMBRA1, LDLRAP1, RBL2, APOE, MMUT, IP6K3, CEPT1, PIGC, MID1IP1, LDAH, LTC4S, PTGR2, MT3, PIK3CB, LPIN1, SAMD8, SUMF2, PLCXD3, PTGS1, B4GALT5, PDE3A, RBL1, ACSM1, GSTM4, ST6GALNAC3, GOLM1, PLA2G4B, ACADM, PIGM, RBP2, ST8SIA3, SULT1B1, PLAAT5, HSD17B1, CRK, SOCS2, ADH1A, CYP1A2, CYP2D6, GPAT2, ALPI, FGF2, HPGD, FABP12, ELOVL5, PNPLA6, IL4, ECHS1, PIP4K2A, FGFR3, TPTE2, STAR, ORMDL2, VAC14, APOBR, ENHO, FAM135A, SF1, ST6GALNAC5, OMA1, NAA40, FABP2, PIK3IP1, MVD, PCTP, GSTM2, INPPL1, PIGY, ANKRD1, FAAH2, INPP5B, ETFA, TRIB3, HTR2A, ALG8, ADH1B, BPNT1, OSBPL6, HSD17B14, ALAS1, NSMAF, CYP2S1, MTMR12, ACSF3, UGT2B11, HSD3B7, GPC3, WWOX, LMF1, ABCB11, ACSBG1, HACD2, HSD17B2, NR1H4, SPTLC3, TM6SF2, PLA2G2A, CYP1A1, SDC3, HINT2, NR1D2, PPARA, ALG13, PTK2B, ACAT2, NEU3, NAAA, ALDH3A2, PRLR, NCEH1, PDSS1, ZBTB20, SMG1, PLEK, SMARCD3, PRPF19, PLPPR3, OPN1LW, CYP4F12, EBPL, ESYT2, PI4K2B, ABHD15, AGPAT4, HSPG2, PDGFRB, CYP2C8, PLA2G12B, SERINC5, LARGE1, DHH, ST3GAL5, CISH, CDK4, CYP11A1, ATP6V1B1, GPC4, ADH5, INPP4A, RACK1, ESYT1, ACBD3, CES3, LRP1, ALDH1A3, APOA4, FUT3, STARD4, IRS1, CHRM5, UGT1A1, PSAPL1, IP6K1, GAL3ST3, MPPE1, HTR2B, FIG4, SOAT1, ALG12, DEGS2, GK3, CEACAM1, CYP2J2, EFR3A, PAFAH1B3, FA2H, SPTLC2, SPTSSB, NR1H2, PIK3R5, CYP24A1, PAM, PPP2CA, CYP51A1, INSIG1, APOM, STUB1, DAB2IP, PIGO, MTMR2, TXNRD1, LPL, ACAA2, NAGA, GPC5, TNF, ABCD1, ENPP6, DGAT2L6, PITPNM3, ADORA1, PLCB4, ACOD1, GRHL1, AKR1C8, NCOA2, HDAC3, APPL2, LHB, DGKQ, CSNK1G2, LIPM, TBL1XR1, ABCA1, CD81, SCARB1, GSTZ1, SFTPB, PDK2, PPARD, OSBPL10, NOD2, CYP27A1, FABP6, PSAP, AKR1B1, PLSCR1, ELOVL4, PTGES, ACOXL, ASPG, ARSA, SOCS7, FADS3, IPMK, ACOX1, CYP4A22, TREX1, DGKD, PLPP6, PIP4K2C, ETFDH, ATP1A1, PLAAT3, CROT, HAO1, AWAT1, CYP2D7, TECRL, SIRT1, LDLR, PCK1, CNEP1R1, PIK3C3, PTEN, LACTB, ADIPOR1, WDTC1, EBP, NCOR1, PITPNM2, CD36, PCYT1A, CTDNEP1, GDPD1, DGKE, SULT1A2, PGAP2, NKX1-1, MIF, EDN2, CETP, PIGS, LPGAT1, ADIPOQ, CYP3A5, BMP2, GC, SERINC3, SCD5, AKT1, DOLK, SERINC1, TAMM41, PIP5KL1, INPP5D, RBP1, TSPO, SLC25A17, KLF4, SLC44A4, INPP5A, SYNJ1, CYP2U1, AGMO, CERS1, FGF21, ECH1, DGKB, EDN1, KIT, SC5D, PLCXD2, SEC14L2, APOF, CYP2C19, PLA2G1B, PRKD2, ARF1, PRKAG1, ACER3, PIGW, ACACB, FAAH, ACER1, STRA6, GPC2, ALG9, CYP26A1, MYO5A, ADM, SULT2A1, B3GALT1, IAH1, ERFE, NPC1, CCN1, DISP3, ADTRP, GLA, ACSM6, MGST3, GATA6, PLA2G4C, LIPK, PLBD1, FAM3A, OSBPL5, ELOVL6, OSBPL2, B4GALT6, CYP26B1, BMP6, HACL1, FGR, TTC7A, MGLL, MVK, MBOAT1, CERK, PCYT1B, CIDEA, ATG14, COQ2, HSD17B13, SYNJ2, ALOX12B, ACAD8, CCDC3, GDPD3, PDSS2, ERLIN1, AKR1D1, CRAT, PIGN, PRDX6, SERPINA3, CYP27B1, ACSM2A, HMGCS2, ACOT1, PLCH1, AACS, RETSAT, ABCG1, DPM3, DHCR24, GBA1, ELOVL1, OSBPL8, CD74, UGT1A9, AOAH, ACAD9, PCK2, SOCS5, PRXL2B, P2RY12, MSMO1, CYP3A7, LIAS, HSD17B6, UGT1A7, SOCS6, APOBEC1, COMT, SULT1A4, SESN2, NCOR2, TPP1, GK2, PER2, AKR1C4, CYP27C1, CLN8, CRLS1, PIGZ, ALG10, B4GALNT2, MECR, CEL, PITPNA, ANXA1, FDX2, NKX2-3, PRKCE, CAV3, DPAGT1, DRD3, WASHC1, MCEE, BMP5, MTMR9, VAPB, ABHD5, PCSK9, RDH5, TSPOAP1, OSBP, ASAH2, SPNS2, CYP4F3, HSD3B2, OPN1SW, PTPN11, PLCZ1, HELZ2, SUMF1, SLA2, TGFB1, SMPDL3B, TPRA1, C3, LIPT1, GM2A, MOGAT1, STARD7, SGPL1, DOLPP1, AKT2, PLA2G2F, CPT2, AKR1B15, ACSL5, CLN3, CH25H, CGA, PGAP3, NRBF2, ACSS2, SULT4A1, ACP6, PLEKHA1, PMVK, OPA3, PDPR, HSD11B1, PLPPR1, ACSL3, ATP8B1, LEPR, PDGFA, HAO2, INS, ABHD12, PTGS2, PLD3, ADGRF5, B4GALNT1, MACROH2A1, CYP8B1, CES5A, IL1B, CERS3, ANGPTL8, ALOX12, PLEKHA4, CDIPT, B3GALT4, SELENOI, STARD10, ST6GALNAC6, TEK, HSD3B1, CYP11B2, TNFRSF1A, SRD5A1, SPP1, PBX1, YWHAH, HYCC2, CCL21, SCARF1, AWAT2, RAB38, CCKBR, CNBP, FADS2, ALG2, RPE65, GHSR, LIPE, PLCB1, ARF3, OSBPL3, TMEM86A, PDE3B, FPR2, RHO, RARRES2, PLCH2, PLA2G7, PIGL, QKI, TH, ACAD11, MTMR1, DHCR7, ANGPTL3, PHOSPHO1, SCAP, MFSD2A, FAR1, IL1RN, ACADSB, NUS1, ACAA1, BAX, PLD6, ST8SIA2, EPHX2, JAZF1, GLB1, CSNK2B, CYP2F1, CYP26C1, MLYCD, SIRT4, PLCG2, LSR, GNPAT, GDPD4, RXRA, CERS2, SMPD4, ABCB4, NEU1, TIPARP, CYP17A1, PON3, PITPNM1, PEX7, SPHK2, FUT5, PLA2G4F, PPARGC1A, CYB5R1, HTD2, ALOX5, ADRA2A, LGALS13, ACSM4, ACOT2, AGT, SULT2B1, GGT1, NR1I2, LPIN2, MMAA, LAMTOR1, SLC16A1, CSNK2A2, LRP10, LPA, NR5A1, NR1D1, BCO2, BPNT2, ALG14, PTK2, HYCC1, APOC2, ZFP69, CAPN2, IRS2, ETNPPL, CRABP2, HMGCL, TM7SF2, ECHDC2, CYP2E1, ATP5F1B, PM20D1, B3GALT2, VAPA, PNLIPRP2, NR2F2, ST3GAL6, BRCA1, CYP2R1, OC90, SNX17, DECR2, HSD17B10, PIGU, CYP3A4, ADH1C, PDGFB, PNPLA7, FABP3, MECP2, PEX11A, DKK3, CRH, LIMA1, MGST2, FGF19, ISYNA1, PNPLA4, LYPLA1, CRKL, APOA2, ANGPTL4, PLCL1, CERS6, EEF1A2, PAFAH1B2, DGAT1, FABP9, GPIHBP1, PLCD4, PIP4P2, HSD17B11, B4GALT4, AASDH, SCPEP1, HSD17B8, ST8SIA6, ZMPSTE24, INPP5K, GPCPD1, SLC27A5, AGTR1, TYRP1, TFCP2L1, LCAT, CTSA, GBGT1, FABP5, PIAS4, GLIPR1, PTDSS2, FADS6, HSD17B7, NUDT19, SPHK1, PLCL2, PLA2G2C, P2RX1, PTPMT1, GLTP, CREM, GCDH, SULT1A1, PLB1, GNB3, POR, SIRT2, ALG10B, CERS5, IDH1, IFNG, GPX4, ABCA2, PIGT, SMPD2, ACADL, STARD3NL, AIG1, ACBD5, ALDH1A1, PRKD1, ADIPOR2, MAPK3, APOD, LGMN, NFE2L1, SLC44A2, AGRN, CRYL1, DPM1, NEU4, SMPD1, PLAGL2, GAL, ZNF202, PLCB2, NR0B2, CHPT1, EDF1, SOD1, SLC45A3, PTPN13, HACD1, HMGCR, LGALS12, DHRS9, GPAT3, GALC, CNR1, SHH, TTC7B, PLPP5, AKR1C1, ACOT6, ADH6, CAV1, G6PD, MORC2, REST, NPC1L1, RORC, APOB, PIGP, LCLAT1, SBF1, CDS1, RBP4, HDHD5, LIPG, PDK1, CUBN, PIGF, AGPS, NEU2, AFP, SDR42E2, TGS1, STS, ACACA, AGPAT3, PRKAR2B, IMPA1, CYP19A1, BTN2A1, ST3GAL2, CPS1, ITGB8, ANG, SIN3B, WDR81, ACADVL, SPTSSA, RUFY1, DHRS2, RAB14, DLD, SIN3A, SDC1, ACOX2, AGPAT5, FGF1, PPT1, GBA3, PLIN5, SNAI2, CYP2A6, ALG11, MOGAT2, ACOT7, ABCA4, CRABP1, TNFRSF21, AVP, PIGQ, FUCA1, SQLE, FDPS, HEXB, ALDH3B2, PRKD3, NUDT7, APOC1, ALDH5A1, GPX1, IDI1, NCOA1, THEM5, MTTP, PIK3R4, SRC, PLPP4, LPCAT2, ENPP7, TIPE3, THEM4, FABP7, SLC44A3, SLC27A6, RDH12, ELOVL3, DKKL1, PIK3C2B, MBOAT7, ACAT1, ABHD16A, BMX, AKR1C2, GSTP1, CEBPA, ESR1, CYP2A13, ARV1, NR5A2, SLC22A4, BSCL2, CD19, APOC3, PLPP3, ATM, HADHB, PIGH, SERPINA12, RLBP1, OLAH, DHRS3, PDK4, NFYA, FLT1, FAXDC2, AUH, AKR1C3, UGT2B17, PIK3CD, MOGAT3, PTGES2, AGAP2, PECR, FSHB, LIPJ, DGKI, PLD1, LTA4H, RDH11, STARD3, ACSL4, GPC1, ACOT12, PISD, ETNK1, GPAA1, DAGLA, KDSR, GGT5, LYN, F2, PLA2G4E, MLXIPL, STOML2, NPC2, GPX5, FITM2, PLAAT2, DDHD2, SORL1, PIK3R3, CREBL2, PCCB, PLA2G3, SDR42E1, APOL4, ABHD2, INPP4B, HADH, LRCOL1, ECI1, CPTP, ALOX15B, HNF4A, LRP8, SOCS1, MBTPS2, AMACR, PLPPR2, PIGK, PGAP1, PDGFRA, SDR16C5, SLC27A1, ST8SIA1, PAFAH2, DEGS1, PLA1A, PLEKHA3, SH3YL1, CREB1, PLPP1, MED1, SGPP1, PLA2G12A, INPP5J, GGPS1, GAL3ST1, MTMR3, ABCD3, PRKAB2, EGFR, PTGES3, TIAM2, MTMR6, IGFBP7, CYP39A1, PIKFYVE, SGMS1, SLC16A11, PIK3R1, SACM1L, PCCA, ALG1, ATP5F1A, RAN, PIGX, MTM1, AADAC, FABP4, NDUFAB1, HTRA2, RGN, UGT1A3, PLA2G5, ALG3, CYP4A11, UGT2B7, ACSS1, PPP4R3B, CYP7A1, ABHD1, NR0B1, PLCD1, LRAT, LIPC, GK5, PCYT2, GLT6D1, PON1, PLIN2, PAFAH1B1, ID2, CLU, NAPEPLD, RBP3, PTGIS, HMGCLL1, PLPP2, PLA2G4A, INPP1, PLA2G2D, PRKAB1, ST3GAL4, PI4KB, CFTR, PIK3R6, EFR3B, CAT, PIP5K1A, IMPA2, UGCG, THRSP, ABHD4, WNT10B, PLA2G4D, HIBCH, PROX1, PTGDS, NCOA6, CYP4F11, PON2, HADHA, UCP3, SOAT2, DECR1, DDHD1, ACAD10, PLA2G15, RAB4A, PTPRN2, FMC1, DNAJC15, ETNK2, IDI2, GFI1, TTR, OPN1MW, FITM1, GPD1, RUBCNL, PDP1, FASN, GALR2, TRERF1, SREBF1, PLD2, SP1, RDH8, RAB5A, B3GALNT1, NR1H3, PIP4P1, OSBPL1A, PNPLA8, DHDDS, AGK, CWH43, NSDHL, ELOVL7, G6PC1, CCDC71L, RDH16, WNT4, CYP21A2, PANK2, ORMDL3, SGPP2, PEX2, SMPD3, SULT1A3, SOCS3, PLPPR4, PIK3C2G, LIPI, SERAC1, LPCAT3, BAAT, MTOR, HSD11B2, RUBCN, PLAA, GSTA1, LPCAT1, PC, GIP, DPM2, HACD3, HSD17B4, SLC27A3, CREBBP, BCO1, EHHADH, ECHDC1, B3GNT5, LIPH, IVD, LRP2, CYP4V2, ACHE, CLN6, ALDH1A2, A4GALT, SLC44A1, PLIN1, SIK1, LYPLA2, PRKCD, PLCXD1, ACSM5, CHD9, APOA1, CPT1A, SEL1L, PPP2R5A, SERINC2, UGT1A8, PLA2G6, TRPV1, SREBF2, UGT2B15, CCR7, EIF6, SCP2D1, CYP3A7-CYP3A51P, PIK3C2A, BBS4, WDR91, HTR2C, PGP, TLCD3B, PIP5K1C, TWIST1, DGKZ, HEXA, ACOT8, LIPN, APP, LPCAT4, ALOXE3, APOL2, GPD1L, CLPS, ASAH2B, ST6GALNAC4, CYP2B6, PLA2G2E, INPP5F, NFYB, CERS4, AGPAT1, SDC4, PLPPR5, ENPP2, OSBPL9, GBA2, VLDLR, CHKB, ALKBH7, FADS1, DGKA, FUT7, CES1, APOA5, RORA, ACOT11, GPER1, GDPD5, VDR, CYB5R2, MALRD1, ORMDL1, THRA, MAPK14, GDE1, FLT3, FBXW7, PLP1, PLBD2, G0S2, SNCA, MTMR4, PLCE1, NFYC, CLPSL1, PRKAG2, PIK3CA, P2RX7, CYP1B1, SLC44A5, ACOT4, NKX2-1, PRKAA2, KPNB1, CES2, PNPLA1, HSD17B12, CPNE1, TYSND1, FAR2, PDP2, ABHD3, CSF1R, CYP7B1, MCAT, CYP2C9, PIGB, PRLH, GPAT4, CARM1, CRPPA, CPT1C, CYP4F8, ACSF2, PIGG, DHRS4, BCL11B, FGF23, PIP4K2B, PPP2R1A, ACSL1, CLPSL2, SRD5A3, LIPF, PLTP, SLC27A4, PLAAT1, MBOAT2, HCAR2, PLAAT4, PLCG1, ALG6, OXSM, APOL5, CYP2A7, ALDH3B1, CYGB, PNPLA2, ETFB, ST8SIA4, ZP3, ECI2, SORBS1, GPS2, B4GALT3, TMEM150A, SCP2, CRTC3, PLA2G10, PRKAA1, ST8SIA5, ESYT3, CLCN2, SGMS2, AVPR1A, GPC6, RDH10, OSBPL7, PEMT, SDC2, PDXDC1, INPP5E, TTPA, CHAT, UGT2B28, GDPD2, SPTLC1, FHL2, VAV3, PRKAG3, CYP2C18, PLCD3, DGKG, PEX13, ACSM3, MPDU1, PIP5K1B, GAL3ST2, ALOX15, OCRL, PIGV, TEX2, PHYH, LONP2, PLEKHA2, PIBF1, CYP11B1, TECR, PIK3CG, PI4KA, ERLIN2, PPM1L, LIPA, ALOX5AP, CBR4, PTGR3, PYURF, CCL19, CACNA1H, RAB7A, PGS1, CPT1B, C1QTNF2, PTDSS1, PIK3R2, SRD5A2, FGFR1, EPHX3, LBR, MTMR7, PLCB3, PTGR1, HMGCS1, XBP1, A3GALT2, FDFT1, DAGLB, SCCPDH, EGR1, PITPNB
Column: Table_1.XLSX-GO_lipid_genes-lipid_metabolic_process_GO_0006629
Caption: obtained from GO1. LMGs in the following GO terms were analyzed in this study (**Supplementary Table S1**)  Detailed information about LMGs analyzed in this study  Click here for additional data file

Genes (143): HMGCR, NR0B2, NPC1, CH25H, FDXR, APOA5, PON1, MSMO1, CETP, DISP3, LMF1, LBR, NFYC, CYP11B2, SNX17, NPC2, SORL1, APOA2, SP1, SMPD1, SCARB1, APOA1, OSBPL5, LEPR, GPAM, LCAT, CLN6, DGAT2, MVD, CNBP, FDX1, LSS, MVK, PRKAA1, G6PD, CES1, PMVK, SC5D, GGPS1, SREBF2, ACACA, TRERF1, STAR, PCSK9, CUBN, RAN, ACADVL, CYP27A1, MBTPS2, LEP, EPHX2, HMGCS2, CYP46A1, FASN, ACAA2, CLN8, NFYA, LDLR, ANGPTL3, ABCG1, DGKQ, APOBR, STARD3, SCARF1, APOB, LIMA1, FDFT1, APOF, SEC14L2, NFE2L1, CYP7A1, SOAT1, LDLRAP1, SULT2B1, LIPE, CYP7B1, ACADL, HMGCS1, SOAT2, GBA2, PPARD, POR, APOE, IL4, GNB3, ELOVL6, LIPC, APOL1, CYP11B1, ABCA1, FGF1, APOL2, NFYB, SQLE, AKR1D1, MT3, PRKAA2, SERPINA12, ACLY, TTC39B, FDPS, SCD, CEL, INSIG1, ACAT2, HDLBP, RXRA, GBA1, CYB5R3, INSIG2, HSD3B7, CYP39A1, APOC1, ARV1, ERLIN2, CEBPA, CFTR, VLDLR, SOD1, CYP11A1, IDI1, NPC1L1, PIP4P1, APOA4, PLPP6, ACACB, NR1H4, SCAP, HSD17B7, SREBF1, CAT, ERLIN1, DHCR7, IDI2, EBP, DHCR24, APP, KPNB1, MBTPS1, OSBPL1A, NSDHL, CYP51A1, TM7SF2
Column: Table_1.XLSX-GO_lipid_genes-cholesterol_metabolic_process_GO_0008203
Caption: obtained from GO1. LMGs in the following GO terms were analyzed in this study (**Supplementary Table S1**)  Detailed information about LMGs analyzed in this study  Click here for additional data file

Paper: PMC7652758 (part 1 of 2)
